Paper: PMC10979824
Gene lists read by software from the paper's tables and supplementary files (Rummagene). Names were converted to human gene symbols, whatever the organism studied; row order is not kept.

Column: Presentation1.pdf-3-Short_Protein
Genes (5): ATG5 ATG7 GAPDH BECN1 MTOR
